Gene lists read by software from the paper's tables and supplementary files (Rummagene). Names were converted to human gene symbols, whatever the organism studied; row order is not kept.

Genes (160): PTGER4 PRF1 CD72 CTSS EBI3 CD40 TNFRSF18 GDNF CCL18 TAPBPL TAP2 HLA-DQA2 CXCL11 KIR3DL1 CCR1 LTB4R2 HLA-DMA BMPR1A FASLG HLA-DMB IL32 EREG SEMA3C CCL13 PTHLH CCL25 HLA-DOA HFE RAC2 KIR2DL4 TYMP LTB4R TNFSF4 CD8A IL2RA IKBKG LYN IL12RB1 KIR3DL2 SDC1 LCP2 FCGRT CHP2 CD74 LGR4 RFX5 HLA-G HLA-DPA1 TNFRSF1B CMKLR1 CIITA IFNAR2 HLA-DQB1 CCL27 TNFRSF11A PSME2 IL18RAP B2M PTPN11 IFNG MAPK1 SLURP1 CSF1R ULBP2 FCGR2B PTPRC PSME1 ITGB2 NR1H3 TAPBP CXCL16 ICAM1 ERAP1 LGMN IL22RA1 FGFR3 MR1 IL15 HLA-F TSHR IL20RA IL27 CCL2 CD8B PDCD1 CMTM6 KIR2DL3 TGFA FAS HLA-B PLCG1 TNFSF13B MICB PTAFR KLRD1 CANX IL20RB IFITM1 FCER1G C3AR1 CXCR6 VAV2 GRN XCL1 TYROBP HLA-E GDF11 CXCR3 DEFB1 IFI30 IL38 TAP1 RAET1G IL10RA TNFRSF19 SHC3 CBLC HLA-C HLA-DPB1 TNFSF10 BMP7 ACVR2A HLA-A HLA-DQA1 RAET1L SH2D1A SEMA4C CASP3 CXCL9 PSMB8 IL2RB OGFR HCST BTC IL15RA CDC42 KLRC1 CCL5 CD70 HAMP SDC4 NCK2 IL10RB HLA-DRB1 CCRL2 TNFSF12 NFKBIE GRB2 AZGP1 CCL8 PAK6 TNFSF13 HLA-DRA CTLA4 ACVR2B CCL3 IFNAR1 SEMA4A CXCL10 GZMB
Column: aging-12-103054-s001..txt--Characteristics
Caption: Immune-related genes (IRGs) data were retrieved from the ImmPort database (https://immport.niaid.nih.gov) (**Supplementary File 2**)

Genes (1004): IFNA13 NUDT6 LEFTY2 PPP3R1 CMTM4 HLA-G PSMD14 HGF NODAL FGF2 KIR3DL1 MLNR SBDS FGF20 EDNRB IFNGR1 MET HLA-DQA1 IL1B TGFB1 CMA1 PTH1R FGFR2 HLA-DOB MAP2K2 PSME2 OSMR GDF6 XCR1 CARD11 CD81 KITLG NR1H3 MAP3K8 PSMB8 INHBA NFATC4 AVPR1B EPO PTH TNFRSF8 AZGP1 PTN CCR6 PDCD1 RFXAP ARTN IL22RA2 CCL26 IFNK CD8B HLA-DOA IL12RB1 UTS2B CXCL10 PROCR PDK1 IFNA17 SEMA6D CSH1 TRHR NR0B1 IL31RA IFNLR1 HAMP IL37 CMTM3 IL10 GHSR SHC4 FGF4 HNF4G ULBP1 GNRH2 TNFSF15 CCN1 LTBP4 IFNW1 LEPR ACKR1 ADRM1 FYN HLA-C ANGPTL1 KIR2DS5 IL10RB AGTR1 RORC IL33 PSMD3 MALT1 TNFRSF10D IL33R CCR1 IL23A CD79B HSPA6 CCL3L3 SHC2 TSHB PTGDS RLN3 FPR2 IL2RA IGF2R C5AR2 MYDGF IFITM1 PTPN6 CBLB TNFSF4 IFNAR2 INSL4 C5 PLXNC1 RAET1L PPBP IL27RA KLRK1 GRAP2 GRB2 IL7 HRAS NR5A1 PTPRC CALCRL HDGFL3 PSMD2 PSMD13 SH2D1A GZMB NFKBIA FSHR IKBKG HLA-DQA2 CHUK MIF BMP5 HLA-DPA1 TGFB2 NFYC CD1E IL3RA IL36R RFXANK THBS1 S1PR2 SDC3 PAK5 LYN IL36A CMTM5 JUN VAV3 CMTM7 SH3BP2 TNFRSF10C CD40LG CCL11 ERAP2 HLA-DRB1 IL9 CREB1 NTF4 AZU1 FGF9 S1PR1 CD3G NR1I3 NFATC1 BRD8 PIK3R1 ACVR2A CMKLR1 IFNA5 CD70 PTH2R RAET1E TNFSF11 LTBP2 PRKCA SOS2 IL32 TNFRSF4 IL27 CCL14 ANGPT4 HLA-DQB1 NMB FGF19 OSM ADM CD79A TNFSF13 IL6ST PIK3R3 NFYB ULBP3 NGFR IL13RA1 BMP1 CGA NR3C2 UTS2 CXCR4 CSF1R AIMP1 PRF1 CANX RARG FGFR3 EGFR NFKB1 TNFSF13B PTPN11 FGF22 VIPR2 GPR32 SEMA3B CSF2RB CD320 EDN2 ECPAS BRAF IL2RG VEGFD SSTR5 CX3CR1 TNFRSF1B KIR2DL5A ESR2 CER1 KIR2DL4 PMCH PNOC GRN KIR2DS4 THRA PTGDR2 CCL21 PDGFD IFNA4 MC4R SHC3 ANGPTL4 IL13RA2 RARA NFYA TNFRSF17 LECT2 HLA-DRA IL2 INHBE TNFRSF13B C5AR1 INHBC EDNRA LCP2 LACRT ROBO3 TAP2 GH1 CXCL11 KIR3DL2 PSMD1 PLCG1 PLXNA2 ENG TEK ITK ANGPT1 CCL2 CTLA4 ESM1 BLNK GDF7 PDGFB ULBP2 NPFF PGRMC2 FCGR3B GPR33 ERAP1 PTGER2 NR2E1 ANGPTL3 RETNLB PSMD5 IL36G RLN2 TNFSF9 RAC1 RETN IL22 PTGFR SH2D1B IL17RB CCL17 ICOS ADIPOR1 TNFRSF10A IL17RE CXCR2 IL20 CSF3R CXCR3 FLT4 HLA-E CCL15 NRG1 EPGN CCL22 GDF1 PPARG CXCL5 PLAUR KIR2DL3 IL1RN NTF3 CD4 IL22RA1 CRLF1 CD48 BMP3 NRAS CRIM1 TNFRSF18 IL6 ARAF HDGF NR1H2 HLA-DMA CCN2 SEMA4C CX3CL1 IL12A PROK2 CTSS CCR3 PTK2B CCR5 JAG1 ANGPTL5 AP3B1 CCL13 GPHA2 UCN3 IL36B AKT1 SDC2 HFE RXRA CCL20 GALR2 IL13 HSPA8 MAP3K14 BMPR2 GDNF MTNR1B PIK3CB HBEGF CCL5 LHCGR CTSG LGMN ITGB2 NPPC TGFBR1 HCST IL11 LTB4R AMELX ADA2 PTH2 CRLF2 BMP6 OSTN NR0B2 NR1D1 IL17C CNTFR IL17RA ACVR2B KLRC2 AKT3 B2M TNFRSF11A SHC1 IFNL3 CXCL8 CD28 NCR1 FGF17 PSMD10 CBLC PPP3CC CALCR GCGR HNF4A SEMA3E IL5RA HTR3E GHRH TNFRSF6B NPPB PDGFRL HLA-DMB TNFRSF9 ANGPTL2 TNC HSP90AB1 ACKR3 IL24 ICAM1 CRLF3 IGF1R TNF NRG4 IFNA21 TIE1 CLCF1 APLN CIITA NFATC2 CCR10 ADIPOR2 RAC3 CMTM2 EBI3 RFX5 NR3C1 KIR2DS1 MR1 MSTN IL7R MTNR1A CKLF SEMA7A CD1C CCL24 PSMD4 LGR4 ICAM2 DEFA3 SEMA4F CCR4 LGR5 IL2RB SEMA6B MC1R SLIT1 CD3E OPRM1 NFKBIE PGR IFI30 GNRHR CDK4 IL21R TSHR THPO SDC1 VEGFA PPP3CA QRFP DEFB1 SDC4 PYY PSMD11 PTGDR OSGIN1 BMP15 IFNA14 CCR9 PRLH PPP3R2 KDR IL15RA BMP10 MAPK3 PSPN FGF14 CYSLTR2 DEFB104A UBR1 PSMC6 IL26 CSHL1 LRSAM1 HTR3D RAF1 IL19 BMP4 RNASE2 FAM3D PSME3 NR6A1 AGRP IL1A SAA1 PDGFRA IFNL1 VIP CCL7 CXCL17 TAC1 CAT SEMA3C ITGAL HLA-F TRPC4AP SORT1 CLEC11A IL3 IFNA7 IL17RD INSL6 RASGRP1 PTGER1 IL20RB LTBP3 IL1RAP MCHR1 GNRH1 GLP1R XCL2 OGFR FGF21 NENF ADM2 CMTM8 UCN2 IL15 CALCA RABEP2 PDGFA IL4 GREM1 FGF12 OXT CCR8 RXFP1 CXCL1 ADRB2 PPARA AMHR2 PIK3CG TNFSF14 GUCA2A EREG BMP2 MAPK1 CCL4 PSME1 ESRRB TNFSF10 PF4V1 GMFB BMPR1A PDIA2 FCGR3A GH2 CHP2 IFNG SCTR KLRC3 KL FAM3C C3 NMBR STC2 PSMD7 IL31 MPL PDIA3 POMC BMP8A CTF1 AREG KLRC4 TRH CLEC4M FCER1G MIA CD22 PAK2 CD3D SYK IL6R AMH RABEP1 SLC10A2 ROBO1 IFNE LTB4R2 NRP2 CCL28 GLP2R RELA DKK1 MCHR2 SEMA3F ADIPOQ PROK1 IL1R1 RORA NRP1 IFNGR2 FGFR1 BTK IFNA2 HLA-A CDNF PTAFR CYSLTR1 PSMC2 ESR1 GDF2 CMTM6 LTA OPRD1 PRLR RXFP2 NR1I2 CXCL16 PIK3R5 CXCL3 HLA-DPB1 FOS CRIPTO PIK3CA FGF16 FLT3 PAK1 CCL18 FSHB PLXNA1 CXCL6 NR4A1 AGTR2 HSPA1L KIR2DL2 ESRRG TYROBP SEMA4B CD19 IFNA10 SEMA5A LEFTY1 KLRC1 SEMA6A VEGFB FGF3 NPY FASLG GKN1 NFAT5 SSTR1 GHRL PLXNA4 PDGFRB IL17D SEMA3G UBXN1 FGF5 VEGFC IGF1 VIPR1 CD1A GMFG TAPBP BTC IFNA16 PSMC1 PDGFC HSPA5 NFATC3 PLXNB3 CR2 OXTR XCL1 ANGPTL6 TGFBR3 IFNAR1 GALP BID APLNR CTSL CCL19 PLAU BMP8B PIK3CD KIR2DS3 IFNL2 PTGER4 CXCL2 PLCG2 AVPR2 GHRHR CTSE IL25 NAMPT PLXNB1 GDF3 EDN1 NCR2 PF4 LEP BCL10 NR2F2 ADCYAP1R1 IL17RC CXCR6 HSPA2 CD40 CCL1 TGFBR2 CSF2 MC2R INPP5D LTB RXRG SEMA4D HLA-B FGF1 CRHR1 DEFA5 OPRK1 EGF IL17A CXCL12 MANF HSP90AA1 PAK3 SEMA4A MLN PSMC4 GAST RORB IL18RAP INHA RXRB CDC42 IL34 CD247 RASGRP3 HTR3A CRH FAM3B PPP3CB CTSB IFNB1 TEC NR2C2 CD209 GPR17 SOS1 CCR7 LIFR CNTF IL18R1 SEMA6C NR4A2 NGF RXFP3 NR2C1 NCK2 MC3R CXCL13 CALCB INSL5 TGFA EDN3 HTR3B GALR3 IL9R MAP2K1 CSF3 DEFA1 CASP3 SEMA3A CD1D MICA IL5 NFKBIB IL12RB2 IL18 VGF MDK PAK6 FIGNL2 TNFSF12 FGF8 GPHB5 ANGPTL7 TNFSF18 BDNF TUBB3 FGFRL1 GAL AVP CCL25 IL38 NR1D2 TNFRSF14 GPER1 PPY THRB PLXNA3 BMP7 HLA-DRB5 AVPR1A SECTM1 CCL27 TNFRSF11B IAPP TG PGF IL23R LAT HLA-DRB3 NCR3 AGT NRTN CXCL14 FLT3LG NDP HTR3C FPR1 LIF IL10RA CD8A GCG INSL3 IL36RN PRKCQ FGF11 NPPA MICB CCL4L1 ACVRL1 IL4R CORT GPI PAK4 GDF10 PSMC3 RAET1G LILRB3 PTGER3 FAS VDR NRG3 ACVR1C RLN1 SST TNFRSF13C CXCR5 PDYN PSMD8 IL1R2 CGB2 CSPG5 ESRRA NRG2 CXCL9 LHB STC1 PTHLH C3AR1 CCL23 FGF23 GDF11 GDF5 NTS CAMP TOR2A CSF2RA IFNA6 CCRL2 FGF7 IL17B GSK3B HTN3 PSMD6 TNFSF8 TGFB3 HSPA4 GDF15 CSF1 UCN FGF6 TYMP IL16 IL20RA NR2E3 NPR3 CCL3 AKT2 IL11RA NR2F1 IL12B ADRB1 OGN PLXNB2 GHR PRKCG NR1H4 ROBO2 PRLHR ZAP70 FLT1 KRAS CALR CD244 TAPBPL CCL8 TAP1 VAV2 LGR6 PLXND1 CRHR2 FGF10 IL17F PENK RELB SEMA5B FGF18 VAV1 TNFRSF21 TXLNA IKBKB KLRD1 INS GIP FGF13 JAG2 ACVR1B AMBN BMPR1B CBL CCK TNFRSF25 INHBB CD74 SCGB3A1 RAC2 RARB PPARD LCK GREM2 HSPA1B PSMC5 LTBR SCT REG1A TSLP S100A6 FGFR4 KIR2DL1 OPRL1 FCGR2B CMTM1 PIK3R2 CHGB NPR1 IL21 GIPR CCL16 CD1B TNFRSF12A KIR3DL3 FCGRT NR4A3 CD72 NR5A2 TACR1 SPP1 TNFRSF19 SCG2 TNFRSF10B TNFRSF1A AR SEMA4G PRKCB GDF9 EPOR LTBP1 IFNA8 RHOA IGF2 HLA-DRB4 SSTR2 SEMA3D NCK1 INSR PRL SLURP1 SLIT2 GRP CHGA CRIPTO3 NR2F6
Column: aging-12-103054-s002..txt--S
Caption: identified as survival related IRGs of melanoma with the criterion of P < 0.01 (**Supplementary File 1**)

Paper: PMC7202520
